Paper: PMC5351995
Gene lists read by software from the paper's tables and supplementary files (Rummagene). Names were converted to human gene symbols, whatever the organism studied; row order is not kept.

Column: pone.0173577.s004.docx-0-Gene
Caption: ratios were computed for each of the remaining 92 genes (see methods section and **S1 Table**)  List of all the genes and their functions that showed statistically significant changes with time within each group and / or statistically significant differences between the 2 groups at one of the two time points (viral set point or late time point).The direction of change is indicated by color: genes shown in red are significantly down regulated with time and genes indicated in green are significantly up regulated with time within a particular group; genes indicated in purple had significantly higher expression in the untreated group and genes indicated in blue had significantly higher expression in the treatment-interrupted group at a particular time point. P values ≤ 0.05 on the two-tailed t test were considered significant.(DOCX)  Click here for additional data file
Genes (68): B4GALT3, BACH2, BCL2, BIN1, BIRC3, BIRC5, BLK, CCND3, CCR7, CD19, CD22, CD24, CD27, CD274, CD38, CD40, CD59, CD69, CD72, CD83, CD84, CD86, CIITA, CR2, CXCR5, DUSP1, EBF1, FAS, FCER2, FCRL1, FCRL2, FCRL3, FCRLA, FUT8, GAPDH, HSPA5, ICAM2, IFNA1, IFNAR2, IFNB1, IFNGR1, IKBKE, IL4R, IL6, IL6R, IRAG2, IRF4, IRF8, ITGAL, ITGB1, ITGB7, MAPK6, MGAT3, MME, MTA3, PECAM1, POU2AF1, PRDM1, PTPRC, RUNX1, RUNX2, SELL, SELPLG, SLAMF7, SOX5, SPN, STAT6, TNFRSF17
